Source: Rummagene, which extracts columns of genes from supplementary tables. Genes are given as human symbols even where the study used another organism, and not in the table's order.

Genes (5): COL26A1, EGFLAM, FHIT, LAMA1, PSMC1
Column: tp201257a.nxml--Unnamed_4
Caption: **Table 2**  GWAS results with q-value <0.5GeneEMID2LAMA1EGFLAMFHITRPT2AOX2P

Paper: PMC3410623
